Paper: PMC9629112
Gene lists read by software from the paper's tables and supplementary files (Rummagene). Names were converted to human gene symbols, whatever the organism studied; row order is not kept.

Column: KCBT_A_2135960_SM6285.docx-0-Gene
Caption: Supplemental Material  Click here for additional data file
Genes (19): IFNGR1, ZNF410, SH3BP5, DDX24, RRAGA, ALKBH1, KLC1, BAG5, EIF2S1, GPHN, GOLGA5, SNW1, SETD3, TSC22D1, TECPR2, PPP2R5C, COQ6, WDR20, ZFYVE21
